Paper: PMC12257504
Gene lists read by software from the paper's tables and supplementary files (Rummagene). Names were converted to human gene symbols, whatever the organism studied; row order is not kept.

Column: ja5c05665_si_001.pdf-0-Page_No
Genes (11): RPS13, RPS15, RPS16, RPS17, RPS18, RPS19, RPS20, RPS21, RPS23, RPS24, RPS25
